Paper: PMC3671855
Gene lists read by software from the paper's tables and supplementary files (Rummagene). Names were converted to human gene symbols, whatever the organism studied; row order is not kept.

Column: v1.xml-Table_1-Pathway
Genes (20): MSH3, APEX1, TOP1, ERCC5, BRCA1, PMS1, MSH6, PMS2, BARD1, MLH3, MLH1, FEN1, OGG1, CREB1, XPC, DNMT1, NR1H2, ERCC4, MRC1, ERCC1
